Paper: PMC3776605
Source: Rummagene, which extracts columns of genes from supplementary tables. Genes are given as human symbols even where the study used another organism, and not in the table's order.

Column: v1.xml-Table_1-Unnamed_0
Genes (6): HMOX1, HSPA5, IFNA1, IL10, IL6, TNF
